Paper: PMC7441825
Gene lists read by software from the paper's tables and supplementary files (Rummagene). Names were converted to human gene symbols, whatever the organism studied; row order is not kept.

Column: v1.xml-Table_1-Syndrome
Genes (8): FH, MAX, SDHA, SDHAF2, SDHB, SDHC, SDHD, TMEM127

Column: v1.xml-Table_1-Gene
Genes (12): EPAS1, FH, MAX, NF1, RET, SDHA, SDHAF2, SDHB, SDHC, SDHD, TMEM127, VHL
